Paper: PMC10679941
Source: Rummagene, which extracts columns of genes from supplementary tables. Genes are given as human symbols even where the study used another organism, and not in the table's order.

Column: main.nxml--Factor_Item
Caption: Measurement of the variablesCA1Pharmacy staff behave in a cheerful manner.CA3CA4CA5CA6LY1LY2LY3LY4LY5PE1PE2PE3PE4PE5MS1MS2MS3MS4SP1SP2SP3SP4ST1ST2ST3ST4
Genes (18): SP2 PTPRC CA1 SP3 CA6 CA3 MMP11 ADAM8 CD8B SDCBP SP4 CA5A CA2 CRYBG1 ETV3 ERF SP1 CA4

Column: main.nxml--Item
Caption: Measurement of the variablesCA1Pharmacy staff behave in a cheerful manner.CA3CA4CA5CA6LY1LY2LY3LY4LY5PE1PE2PE3PE4PE5MS1MS2MS3MS4SP1SP2SP3SP4ST1ST2ST3ST4
Genes (17): CA1 SP3 ERF SP2 ETV3 ADAM8 CD8B SDCBP SP4 SP1 CA5A PTPRC CA4 CA6 MMP11 CRYBG1 CA3
